Source: Rummagene, which extracts columns of genes from supplementary tables. Genes are given as human symbols even where the study used another organism, and not in the table's order.

Genes (23): ADCYAP1 CPNE4 YPEL1 CRY1 PARL AANAT CREB1 HSPA5 SLC2A1 NEK2 NFIL3 PER3 CLOCK DRD4 BMAL1 CRY2 PER2 CSNK1E TTR SLC1A3 HSP90B1 HSPA8 RIDA
Column: 359_2017_1184_MOESM6_ESM.docx-0-Gene
Caption: Supplementary material 6 (DOCX 15 kb)

Genes (25): SLC1A3 NFIL3 NPAS2 RIDA HSP90AA1 HSPA5 CRY1 DRD4 SLC2A1 HSP90B1 PER2 CREB1 HSPA8 CRY2 CLOCK CPNE4 YPEL1 CSNK1E PER3 BMAL1 TTR AANAT ADCYAP1 PARL NEK2
Column: 359_2017_Article_1184.nxml--Unnamed_0
Caption: analysis for selection in candidate genes across all bird species indicates that CLOCK, DRD4, NEK**2**  Gene-wide dN/dS analysis of migratory gene candidatesARNTLMigratoryPartial migrantsResidentsCLOCKPER3CRY1CRY2NEK2NPAS2PER2DRD4AANATCPNE4HSPA5HSPA8HSP90B1HSP90AA1SLC2a1SLC1a3PARLTTRYPEL1HRSP12CREB1CSNKE1ADCYAP1NFIL3

Genes (22): CLOCK DRD4 HSP90B1 HSP90AA1 CREB1 CPNE4 AANAT YPEL1 ADCYAP1 PER2 HSPA5 HSPA8 CRY1 NEK2 RIDA CRY2 PER3 PARL NFIL3 BMAL1 TTR NPAS2
Column: 359_2017_Article_1184.nxml--Gene

Paper: PMC5522501
